Paper: PMC9389450
Source: Rummagene, which extracts columns of genes from supplementary tables. Genes are given as human symbols even where the study used another organism, and not in the table's order.

Column: Table3.XLS-Sheet2-Table-S3_The_Coefficient_of_the_Risk_Factor
Caption: Click here for additional data file
Genes (9): RIPK3, MLKL, TRAF5, USP21, TRADD, TNFRSF10B, MAPK8, TRAF2, FAS

Column: Table2.XLS-Sheet1-Table-S2_The_Output_of_the_Cox_regression; Table1.XLS-Sheet2-Table-S1_The_necroptosis_gene
Caption: Click here for additional data file
Genes (33): FAS, XIAP, TNFSF10, MLKL, FASLG, TNFRSF1B, ZBP1, TLR4, TRAF5, TICAM1, RFK, BIRC3, CYLD, TNFRSF10B, TNFAIP3, BIRC2, USP21, OTUD7B, TRAF2, CASP8, NOX1, LOX, FADD, CASP10, TNFRSF1A, TRADD, MAPK8, TNFRSF10A, PGAM5, RIPK3, TLR3, TNF, RIPK1
